Paper: PMC6223576
Source: Rummagene, which extracts columns of genes from supplementary tables. Genes are given as human symbols even where the study used another organism, and not in the table's order.

Column: mjhid-10-1-e2018060.nxml--KIR_GENES_n
Caption: viral load HBV (crude OR = 3.21, 95% CI = 1.29–7.99, p = 0.012) (**Table 5**)  KIR gene frequency and viral LoadInhibitorsKIR2DL1−+KIR2DL2KIR2DL3KIR2DL4KIR2DL5AKIR2DL5BKIR3DL1KIR3DL2KIR3DL3ActivatorsKIR2DS1KIR2DS2KIR2DS3KIR2DS4KIR2DS5KIR3DS1PseudogeneKIR2P1
Genes (15): KIR2DL3, KIR3DS1, KIR3DL1, KIR2DL5B, KIR2DL4, KIR2DL5A, KIR3DL2, KIR2DL1, KIR2DL2, KIR2DS5, KIR2DS2, KIR2DS4, KIR3DL3, KIR2DS3, KIR2DS1
